Paper: PMC12130810
Source: Rummagene, which extracts columns of genes from supplementary tables. Genes are given as human symbols even where the study used another organism, and not in the table's order.

Column: cd-24-1366_supplementary_table_s3_suppst3.xlsx-Immune_cells-MHC-I
Genes (6): HLA-A HLA-B HLA-C HLA-E HLA-F HLA-G

Column: cd-24-1366_supplementary_table_s3_suppst3.xlsx-Immune_cells-MHC-II
Genes (7): HLA-DMA HLA-DPA1 HLA-DPB1 HLA-DQA1 HLA-DQB1 HLA-DRA HLA-DRB1

Column: cd-24-1366_supplementary_table_s3_suppst3.xlsx-Immune_cells-naïve_Em_Trm_dysfunction
Genes (16): ANKRD28 ANXA1 BTLA CCR7 CD274 CD40LG CD69 CTLA4 HAVCR2 IL7R ITGAE LAG3 LEF1 PDCD1 SELL TCF7

Column: cd-24-1366_supplementary_table_s3_suppst3.xlsx-Immune_cells-active
Genes (8): GNLY GZMA GZMB GZMH GZMK IFNG NKG7 PRF1

Column: cd-24-1366_supplementary_table_s3_suppst3.xlsx-Immune_cells-NK-cDc1_axis
Genes (32): BATF3 CCR7 CD226 CLEC9A CLNK CX3CR1 CXCL10 CXCL9 FLT3 IL12A IL12B IL15 IRF8 ITGA1 ITGA2 KIR2DS1 KIR2DS2 KIR3DL1 KLRB1 KLRC2 KLRD1 KLRF1 KLRF2 KLRG1 KLRG2 KLRK1 NCR1 PDCD1 TIGIT XCL1 XCL2 XCR1

Column: cd-24-1366_supplementary_table_s3_suppst3.xlsx-Immune_cells-NK-receptors-inhibitory
Genes (9): KIR2DS1 KIR2DS2 KIR3DL1 KLRC2 KLRD1 KLRG1 KLRG2 PDCD1 TIGIT

Column: cd-24-1366_supplementary_table_s3_suppst3.xlsx-Immune_cells-NK-receptors-activation
Genes (5): KLRB1 KLRF1 KLRF2 KLRK1 NCR1

Column: cd-24-1366_supplementary_table_s3_suppst3.xlsx-Immune_cells-B
Genes (9): CD19 CD27 GPR183 IL4R MS4A1 MZB1 PRDM1 SDC1 XBP1

Column: cd-24-1366_supplementary_table_s3_suppst3.xlsx-Immune_cells-Pro-inflammatory_Myeloid
Genes (9): CCL2 CCL3 CCL4 CXCL10 CXCL2 CXCL9 IL1B SOCS3 TNF

Column: cd-24-1366_supplementary_table_s3_suppst3.xlsx-Immune_cells-Anti-inflammatory_Myeloid
Genes (17): AXL CCL13 CCL18 CCL22 CD163 CD163L1 CHI3L1 F13A1 FOLR2 GPNMB IL10 IL1RN MERTK MRC1 MSR1 SELENOP STAB1

Column: cd-24-1366_supplementary_table_s3_suppst3.xlsx-EMT_TGF-B_C5-C5_PRO_mesenchymal
Genes (13): CDH2 CDH3 CLDN6 COL4A5 COL9A1 HMGA2 HOXA10 HOXA7 HOXA9 HOXD10 SOX11 TCF7L1 TOX

Column: cd-24-1366_supplementary_table_s3_suppst3.xlsx-EMT_TGF-B_C5-EMT
Genes (28): BMP7 CDH2 CDH3 CLDN6 COL11A1 COL11A2 COL18A1 COL1A1 COL25A1 COL26A1 COL3A1 COL4A1 COL4A2 COL4A5 COL5A1 COL5A2 COL9A1 COL9A2 ITGB1 ITGB3 LAMA1 LAMB1 LAMC1 MMP14 MMP2 TGFBI TIMP3 VIM

Column: cd-24-1366_supplementary_table_s3_suppst3.xlsx-EMT_TGF-B_C5-epithelial
Genes (5): CD24 CDH1 CLDN4 EPCAM KRT6A

Column: cd-24-1366_supplementary_table_s3_suppst3.xlsx-EMT_TGF-B_C5-TGF-B
Genes (18): COMP CTHRC1 INHBA SERPINE1 SMAD2 SMAD3 SMAD4 SMAD5 SMAD6 SMAD7 SULF1 TGFB1 TGFB2 TGFB3 TGFBR1 TGFBR2 TGFBR3 THBS2

Column: cd-24-1366_supplementary_table_s3_suppst3.xlsx-EMT_TGF-B_C5-EMT-CAFs
Genes (16): ACTA2 ASPN COL1A2 COL3A1 ECM2 FAP ITGA11 MMP2 OLFML2B POSTN SPARC THY1 TWIST1 VCAN ZEB1 ZEB2

Column: cd-24-1366_supplementary_table_s3_suppst3.xlsx-EMT_TGF-B_C5-EMT-cancer_cells
Genes (11): CD44 ITGA2 ITGB1 LAMA3 LAMC1 LAMC2 LUZP1 MCM7 MSN PVR VCL

Column: cd-24-1366_supplementary_table_s3_suppst3.xlsx-IFN_IRDS-IFN-α_response
Genes (17): B2M IFIT1 IFIT2 IFIT3 IFITM1 IFITM2 IFITM3 IL15 IL7 IRF1 IRF2 IRF7 IRF9 ISG15 ISG20 SELL TAP1

Column: cd-24-1366_supplementary_table_s3_suppst3.xlsx-IFN_IRDS-IFN-γ_response
Genes (16): CCR5 CXCL10 CXCL11 CXCL9 GZMA HIF1A HLA-A HLA-DRA IDO1 IL6 IRF8 IRF9 NFKB1 NFKB2 PRF1 STAT1

Column: cd-24-1366_supplementary_table_s3_suppst3.xlsx-IFN_IRDS-IRDS
Genes (19): BST2 CCNA1 CXCL10 DAZ4 HLA-B HLA-G IFI27 IFI35 IFI44 IFIT3 IRF7 LAMP3 MCL1 MX1 OAS1 OAS3 SERPINB2 STAT1 TIMP3

Column: cd-24-1366_supplementary_table_s3_suppst3.xlsx-IFN_IRDS-IFN-ε
Genes (9): IFNA1 IFNA2 IFNA4 IFNB1 IFNE IFNG IFNL1 IFNL2 IFNL3
